Paper: PMC4394735
Gene lists read by software from the paper's tables and supplementary files (Rummagene). Names were converted to human gene symbols, whatever the organism studied; row order is not kept.

Column: v1.xml-Table_1-Gene_symbol
Genes (9): ADRB3 PPARG LEP FTO TCF7L2 ENPP1 SLC2A2 UCP2 PPARGC1A
